Paper: PMC5014708
Gene lists read by software from the paper's tables and supplementary files (Rummagene). Names were converted to human gene symbols, whatever the organism studied; row order is not kept.

Column: v1.xml-Table_I-Gene
Genes (77): ABCB5 ABCG2 ALCAM ALDH1A1 ATXN1 AXL BMI1 BMP7 CD24 CD34 CD38 CD44 CXCL8 DACH1 DKK1 DLL4 DNMT1 EGF ENG EPCAM ERBB2 ETFA FGFR2 FLOT2 FOXA2 FOXP1 FZD7 GATA3 GSK3B HDAC1 ID1 IKBKB ITGA2 ITGA4 ITGA6 ITGB1 JAG1 JAK2 KIT KITLG KLF17 KLF4 LATS1 LIN28A LIN28B MAML1 MERTK MS4A1 MUC1 MYC MYCN NANOG NFKB1 NOS2 NOTCH1 NOTCH2 PECAM1 PLAT PLAUR POU5F1 PROM1 PTCH1 PTPRC SAV1 SIRT1 SMO SNAI1 SOX2 SPON2 THY1 TWIST1 TWIST2 WNT1 WWC1 YAP1 ZEB1 ZEB2
